Paper: PMC10150481
Source: Rummagene, which extracts columns of genes from supplementary tables. Genes are given as human symbols even where the study used another organism, and not in the table's order.

Column: 12920_2023_Article_1519.nxml--Gene_symbol
Caption: qPCR AG (Accurate Biotechnology Co. Ltd.). The reverse transcription was performed on a Bio-Rad S**1**  Primer sequences for RT-qPCRBeta-actinCCL19IL7RGHRFGF1FYNVEGFAF2RTGFBR3PTGDSFGF9SEMA5A
Genes (11): CCL19, F2R, FGF1, FGF9, FYN, GHR, IL7R, PTGDS, SEMA5A, TGFBR3, VEGFA

Column: 12920_2023_1519_MOESM1_ESM.docx-0-Genes
Caption: Additional file 1. Differentially expressed genes in GSE1009 and GSE30528
Genes (7): FGF1, FGF9, FYN, GHR, PTGDS, SEMA5A, TGFBR3
